Paper: PMC4554831
Source: Rummagene, which extracts columns of genes from supplementary tables. Genes are given as human symbols even where the study used another organism, and not in the table's order.

Column: v1.xml-Table_1-Mutated_Gene
Genes (6): LMNA TNNT2 DES GAA PKP2 MYH7
